Paper: PMC12813482
Gene lists read by software from the paper's tables and supplementary files (Rummagene). Names were converted to human gene symbols, whatever the organism studied; row order is not kept.

Column: main.nxml-Table_1-Unnamed_0; main.nxml-Table_2-Unnamed_0
Genes (8): MTR, PNMA1, PNMA2, PNMA3, PSEN1, PSEN2, TFF2, THPO
